Paper: PMC7653134
Gene lists read by software from the paper's tables and supplementary files (Rummagene). Names were converted to human gene symbols, whatever the organism studied; row order is not kept.

Column: tlcr-09-05-1873.nxml--Tissue
Genes (8): ALK AR BRCA1 EGFR KRAS MET PTCH1 TP53
